Paper: PMC9786150
Source: Rummagene, which extracts columns of genes from supplementary tables. Genes are given as human symbols even where the study used another organism, and not in the table's order.

Column: pathogens-11-01503.pdf-2-Unnamed_1; pathogens-11-01503.pdf-3-Gene_ID
Genes (18): CYP4A11 PCCA SULT2A1 SLC27A2 ACOT2 CYP3A4 FTH1 H3C1 SOD1 UBC UQCRB RPL35A UGT2B4 HSD17B14 TST H2BC15 HNRNPU FASN
